Source: Rummagene, which extracts columns of genes from supplementary tables. Genes are given as human symbols even where the study used another organism, and not in the table's order.

Genes (2449): AAAS, AACS, AAK1, AARS1, AASS, AATF, ABCA3, ABCA7, ABCB9, ABCC1, ABCF1, ABCG1, ABHD11, ABHD13, ABHD15, ABHD18, ABHD3, ABHD4, ABHD5, ABITRAM, ABTB1, ABTB2, ACADS, ACAP1, ACAP3, ACCS, ACOT13, ACOX2, ACSS3, ACTL6A, ACTL8, ACVR2A, ADAM33, ADAMTS1, ADAMTS13, ADAMTS17, ADAMTS18, ADAMTS2, ADAMTS7, ADAMTS9, ADAR, ADGRD1, ADGRE5, ADGRG2, ADGRG5, ADGRV1, ADI1, ADNP2, ADRA2B, ADRM1, AEN, AGBL3, AGO4, AGPS, AGR2, AHCYL1, AHR, AIFM1, AK3, AK4, AKAP7, AKIRIN2, AKNA, AKR1B10, AKR1C1, AKR1E2, AKT3, ALDH1A3, ALDH9A1, ALG10B, ALPI, AMDHD2, AMER1, AMFR, AMIGO2, AMT, ANGEL1, ANKEF1, ANKIB1, ANKLE2, ANKRD37, ANKRD40, ANKRD65, ANKZF1, ANP32A, ANP32B, ANTKMT, ANXA10, ANXA9, AP3B1, AP5S1, APBB1, APBB3, APOBEC3H, APOOL, APPBP2, AQP11, AQP3, AQR, AR, ARC, AREG, ARFGAP1, ARFGAP2, ARFGAP3, ARGLU1, ARHGAP1, ARHGAP11A, ARHGAP20, ARHGAP23, ARHGAP24, ARHGAP26, ARHGEF17, ARHGEF37, ARHGEF38, ARHGEF5, ARID1A, ARID3A, ARID5A, ARL15, ARL4A, ARL4C, ARL6, ARL6IP4, ARL6IP5, ARMC2, ARMC7, ARMC8, ARMCX2, ARMCX6, ARNT, ARNT2, ARPC1A, ARPC2, ARRB2, ARRDC2, ARRDC4, ARSD, ARSK, ARVCF, ASB1, ASB5, ASF1B, ASH2L, ASIC1, ASPH, ASPM, ASRGL1, ASXL1, ATAD3A, ATAD3B, ATG2B, ATG4B, ATG4D, ATOH1, ATOX1, ATP1B3, ATP2A1, ATP6V0A1, ATP6V0B, ATP6V0C, ATP6V0D2, ATP6V1B1, ATP7B, ATPAF1, ATRX, ATXN2, AURKAIP1, AURKB, AUTS2, AVEN, AZIN2, B3GNT7, B3GNT9, BAALC, BACE1, BAG3, BAG6, BAHCC1, BAMBI, BARD1, BARX1, BASP1, BATF, BAZ2A, BBLN, BCAR1, BCAR3, BCL2, BCL7A, BCL7C, BCL9L, BEX4, BHLHE41, BHMT, BICD1, BIRC2, BLM, BLMH, BLOC1S3, BMF, BMP2K, BMP7, BOD1L1, BOLA3, BORA, BORCS8, BPNT1, BPNT2, BRAP, BRD1, BRD7, BRD8, BRD9, BRF2, BRI3BP, BRICD5, BRIX1, BRME1, BRMS1L, BRSK1, BRSK2, BRWD3, BTF3L4, BTRC, BUB1, BUB1B, C12orf75, C19orf25, C1GALT1, C1GALT1C1, C1QBP, C1orf116, C1orf198, C1orf35, C20orf96, C21orf91, C2CD4C, C3orf62, C3orf70, C4orf33, C9orf40, CA13, CAB39L, CACNG6, CACYBP, CAD, CADM3, CALB1, CALHM3, CAMK2B, CAMK4, CAMTA1, CANT1, CAPN5, CAPRIN1, CARD10, CARD19, CARM1, CASD1, CASKIN2, CBFA2T2, CBLC, CBR1, CBR3, CBX1, CBX2, CBX4, CBX7, CC2D1A, CCDC126, CCDC127, CCDC14, CCDC150, CCDC174, CCDC184, CCDC186, CCDC24, CCDC34, CCDC50, CCDC51, CCDC68, CCDC8, CCDC88C, CCDC9, CCDC93, CCDC97, CCN2, CCNB1, CCND3, CCNDBP1, CCNE1, CCNG2, CCNJ, CCNJL, CCT2, CCT4, CCT6A, CD164L2, CD34, CD4, CD46, CD47, CD48, CD99, CDC34, CDC42EP2, CDC6, CDC7, CDCA3, CDCA8, CDH15, CDH3, CDH4, CDIPT, CDK14, CDK2, CDK20, CDK2AP1, CDK3, CDKN1C, CDKN2B, CDPF1, CDR2, CDS1, CDV3, CDYL, CEBPD, CEBPG, CELF4, CEND1, CENPB, CENPE, CENPT, CENPU, CENPV, CEP112, CEP192, CEP295, CEP55, CERCAM, CERS4, CETN3, CFAP206, CFAP410, CFAP97, CGRRF1, CHD4, CHD7, CHGB, CHI3L1, CHKB, CHMP1B, CHMP2B, CHN2, CHODL, CHPT1, CHRDL2, CHRNA5, CHST11, CHST14, CHST15, CHTOP, CIAO1, CIAO2A, CIART, CIRSR, CISH, CKB, CLCN2, CLDN23, CLDND2, CLEC11A, CLIC3, CLK2, CLK4, CLPP, CLPTM1, CLTB, CMC4, CMTM3, CMTM4, CMTM7, CMTM8, CMTR1, CNKSR3, CNNM1, CNOT10, CNOT11, CNOT12, CNOT9, CNP, COBL, COG3, COL26A1, COL5A1, COL6A3, COLEC12, COLGALT2, COMMD4, COPG1, COPRS, COPS2, COPS8, COQ10A, COQ10B, COQ4, CORO6, COTL1, COX20, COX6B2, CPLANE2, CPNE2, CPSF1, CRAMP1, CRB3, CREB3L4, CREBBP, CREBRF, CRIPT, CRISPLD2, CRLF3, CRMP1, CROT, CRP, CRYBG3, CRYM, CSDC2, CSF1, CSF1R, CSNK1D, CSNK1G2, CST6, CT55, CTDNEP1, CTDP1, CTNNBIP1, CTPS1, CTPS2, CTSK, CTSS, CTSZ, CUEDC1, CXADR, CXCL16, CXXC1, CXXC5, CYB5R1, CYB5R3, CYGB, CYP24A1, CYP26B1, CYP4V2, CYTH2, CYTH4, CYYR1, D2HGDH, DAB2, DACH1, DACT3, DAPK3, DARS2, DBN1, DCAF1, DCBLD1, DCDC2, DCHS1, DCLK1, DCPS, DCUN1D4, DCUN1D5, DDIT4, DDR2, DDX1, DDX10, DDX3Y, DDX42, DDX46, DDX56, DDX60, DEAF1, DEDD2, DEGS2, DENND1B, DENND1C, DENND4C, DENND5A, DENND6A, DERA, DERL1, DESI1, DESI2, DFFB, DGAT1, DGKZ, DHCR7, DHFR, DHRS13, DHRS2, DHRS3, DHRS7, DHX33, DHX8, DIAPH1, DIDO1, DIP2C, DIRAS3, DIXDC1, DKK2, DKK3, DLG3, DLGAP5, DLST, DMAP1, DMRTA1, DNAJB11, DNAJC1, DNAJC27, DNAJC3, DNM3, DNMT3A, DNTTIP1, DOCK11, DOCK4, DONSON, DPF1, DPF2, DPH2, DPH5, DPPA2, DPYSL4, DPYSL5, DQX1, DRC2, DRC4, DSC3, DST, DTNBP1, DTX2, DTX4, DUSP1, DUSP15, DUSP16, DUSP26, DUSP3, DUSP6, DUSP8, DUSP9, DYNC1LI2, DYNLL1, DYSF, DZIP1, DZIP1L, E2F7, EBAG9, ECHDC2, EEF1B2, EEIG2, EFCAB12, EFHB, EFHD2, EFNA5, EFNB1, EFNB2, EFR3B, EGLN3, EID2, EIF2AK1, EIF2B4, EIF3E, EIF5A2, ELAC1, ELN, EMC3, EMC6, EMILIN3, EMX1, EMX2, EN1, EN2, ENG, ENKD1, ENO2, ENOPH1, EOGT, EPHA2, EPHX3, EPN2, EPN3, EPRS1, EPS15L1, EPS8L2, ERAL1, EREG, ERF, ERGIC1, ERI3, ERICH1, ERICH5, ERLN, ERVMER34-1, ESAM, ESCO2, ESRP2, ETS1, ETV3, ETV7, EVA1B, EVL, EVPL, EXOC6B, EXOSC8, EYA2, EZH2, EZR, F2RL3, F3, F5, FADD, FADS3, FAF1, FAM111B, FAM117A, FAM120A, FAM131C, FAM133B, FAM149B1, FAM151B, FAM167B, FAM168A, FAM169A, FAM174B, FAM20B, FAM20C, FAM217B, FAM220A, FAM222A, FAM228B, FAM43A, FAM43B, FAM50A, FAM76B, FAM91A1, FAXC, FBLIM1, FBLN2, FBLN5, FBN1, FBN2, FBRSL1, FBXL18, FBXL3, FBXL6, FBXL8, FBXO2, FBXO34, FBXO41, FBXO7, FBXO8, FBXO9, FBXW7, FCHO1, FCHO2, FEM1A, FEM1B, FERMT2, FEZF1, FGD1, FGD3, FGF13, FGFR3, FGGY, FHIP2A, FIBCD1, FIBP, FIG4, FKBP10, FKBP3, FKBP8, FLI1, FLII, FLNC, FLT1, FMNL1, FMO4, FMR1, FNBP1L, FNDC1, FNDC4, FNDC7, FNTB, FOS, FOSB, FOSL1, FOSL2, FOXJ2, FOXJ3, FOXK2, FOXL2, FOXN4, FOXO1, FOXO3, FRAT1, FRAT2, FREM2, FRMD3, FST, FSTL1, FSTL4, FTCDNL1, FTL, FTO, FURIN, FXN, FXR2, FXYD6, FYCO1, FYTTD1, FZD2, FZD7, FZD8, FZR1, G3BP2, GAB1, GAB2, GABARAP, GABRA5, GAD1, GADD45A, GADD45B, GADL1, GAL, GALE, GALK1, GALNT16, GAN, GAP43, GAR1, GAREM2, GART, GAS1, GAS2L1, GAS7, GATA2, GATA3, GATA4, GATAD1, GBA2, GBP4, GCA, GCC1, GCH1, GCLM, GCNT2, GDAP1, GDF6, GDI1, GEMIN7, GFPT2, GGA1, GGA3, GGNBP2, GID4, GINS4, GIT1, GJB4, GLCCI1, GLDC, GLRX5, GMIP, GMNN, GNA13, GNAI1, GNAI2, GNAQ, GNAZ, GNL2, GNPDA2, GNPTAB, GOLGA1, GOLGB1, GOLIM4, GORASP2, GPANK1, GPATCH11, GPC1, GPR156, GPR63, GPRC5A, GPRC5B, GPSM1, GPT2, GRAMD1A, GRAP2, GRHL2, GRINA, GRK4, GRK5, GRN, GRPEL2, GRSF1, GRWD1, GSAP, GSDMC, GSPT1, GSPT2, GSTO1, GSTP1, GTF2B, GTF2IRD1, GTPBP4, GTPBP8, GYG2, GYS1, H1-10, H2BC15, HABP4, HAPSTR1, HARBI1, HARS2, HAUS1, HAUS4, HCK, HCLS1, HDAC2, HDAC3, HDAC5, HDGF, HDX, HECTD2, HECTD4, HES3, HESX1, HEXA, HEY1, HHIP, HIC2, HID1, HIF1AN, HIVEP2, HJURP, HK2, HLA-A, HLA-DPA1, HLA-DQB1, HLF, HLX, HM13, HMG20B, HMGCS1, HMGN1, HNRNPA0, HNRNPA2B1, HNRNPD, HNRNPDL, HNRNPR, HOXA4, HOXB5, HOXB6, HOXB8, HOXC6, HOXD10, HOXD11, HOXD4, HPF1, HPRT1, HPSE, HROB, HSD11B2, HSF1, HSH2D, HSP90AA1, HSPA12A, HSPA12B, HSPA1A, HSPA1B, HSPA1L, HSPB1, HSPB6, HSPBAP1, HSPG2, HSPH1, HTR1B, HTRA1, HTRA2, HTRA3, HTT, HUNK, HYLS1, IBTK, ICA1, ICAM1, ICAM3, ID2, ID3, IFFO2, IFIT5, IFNGR1, IFNGR2, IFT27, IFT70A, IGDCC4, IGF2BP1, IGF2R, IGFBP1, IGFBP2, IGSF1, IGSF3, IKZF1, IKZF3, IL13RA1, IL13RA2, IL17RA, IL18, IL27RA, IL4I1, ILK, ILKAP, ILRUN, IMMP2L, IMPA2, ING3, INHBE, INIP, INKA2, INO80B, INO80E, INPP1, INPP5D, INSL4, INTS10, INTS15, INTS6L, INTS8, INVS, IP6K3, IPO4, IPPK, IQCB1, IQCK, IQGAP2, IRAK3, IRF1, IRF2BPL, IRF3, IRF4, IRGQ, IRS1, IRS2, IRX2, IRX3, IRX5, ISG20L2, ISL1, ITFG2, ITGA2, ITGA4, ITGA7, ITGA8, ITGB1, ITGB2, ITGB8, ITM2A, ITPKB, ITPR1, ITPRID2, JAG1, JAM3, JPH3, JTB, JUN, JUND, KANK3, KAT7, KAT8, KATNA1, KBTBD11, KCNG3, KCNIP1, KCNK6, KCNMB4, KCNN3, KCTD21, KCTD3, KCTD9, KDELR3, KDM1A, KDM4B, KDM5B, KDR, KGD4, KHDRBS1, KHDRBS3, KHK, KIAA0408, KIAA1586, KIAA2013, KIF11, KIF17, KIF23, KIF2A, KIF3A, KIF5A, KIF6, KIFC1, KIFC2, KIRREL2, KISS1R, KIT, KLF15, KLF4, KLF5, KLF7, KLHDC8B, KLHL28, KLHL29, KLHL41, KLK6, KPNA1, KPNA2, KPNA5, KRABD4, KREMEN2, KRT23, KRT75, L3MBTL4, LACTB, LAD1, LAIR1, LAMA3, LAMB2, LAMC1, LAMP2, LANCL2, LANCL3, LAP3, LARP6, LARS1, LASP1, LAT2, LBX1, LBX2, LDHB, LDLRAP1, LDOC1, LEF1, LENG1, LENG9, LGALS9, LGALSL, LGI3, LGR4, LHX1, LHX5, LIAS, LIN28A, LIN37, LMBRD1, LMCD1, LMNB1, LMO4, LNP1, LONRF2, LOXL4, LPP, LRATD1, LRCH1, LRIG1, LRIG3, LRP10, LRP12, LRP1B, LRP2, LRP3, LRRC32, LRRC40, LRRC57, LRRC58, LRRC59, LRRC73, LRRC75A, LRRCC1, LRRFIP1, LRRIQ3, LRRK1, LSG1, LSM14B, LSM8, LTBP2, LURAP1, LY6K, LYL1, LYPLA1, LYSMD2, LZTS1, MAB21L1, MAB21L2, MACROD2, MAD1L1, MAD2L2, MAFB, MAFF, MAFK, MAGEA1, MAGEA4, MAGED1, MAGEF1, MAML1, MAML2, MAML3, MAN1A1, MAN2A1, MANF, MAP1B, MAP2K4, MAP2K6, MAP3K10, MAP3K11, MAP3K4, MAP3K5, MAP3K6, MAP4K3, MAP7, MAPK11, MAPK12, MAPK14, MAPK3, MAPK4, MAPKAPK2, MAPKAPK5, MARCKS, MARCKSL1, MARK2, MARK4, MAT2A, MATCAP2, MATN3, MAU2, MAZ, MB21D2, MBD2, MCC, MCF2L2, MCIDAS, MCL1, MCM9, MCMBP, MCTS1, MDH2, MDK, MDM2, MED15, MED16, MED20, MEF2C, MEGF6, MEIOSIN, MEIS1, MEIS3, MEOX1, MERTK, MEST, METAP1, METRN, METTL1, METTL15, METTL21A, METTL25B, MEX3B, MFAP1, MFAP3L, MFSD1, MFSD12, MFSD2A, MGARP, MIB1, MICALL1, MIDN, MIEN1, MIF4GD, MIPOL1, MIXL1, MKX, MLC1, MLH3, MLKL, MLLT3, MMP14, MMP19, MMP25, MMS19, MMUT, MNS1, MNT, MOAP1, MOB1B, MOK, MORN1, MOV10, MOXD1, MPC1, MPG, MPI, MPP1, MPV17L, MPZL2, MR1, MRFAP1, MRGBP, MRM1, MROH6, MRPL2, MRPL23, MRPL38, MRPL43, MRPL9, MRPS15, MRPS35, MRPS7, MSANTD4, MSH3, MSH5, MSI2, MSLN, MTA2, MTA3, MTCH2, MTDH, MTERF3, MTHFD1L, MTHFD2, MTMR10, MTNAP1, MTPN, MTSS2, MVB12B, MXD4, MYB, MYD88, MYEF2, MYEOV, MYL9, MYLK, MYLK2, MYO10, MYO18B, MYO1B, MYO1D, MYO1E, MYO1F, MYOD1, MYPN, MZT2B, N4BP1, NAA25, NAA35, NAA40, NAB1, NAB2, NAE1, NANP, NAP1L5, NAPG, NARS1, NAT14, NAT16, NAV2, NCAM1, NCBP1, NCF2, NCKAP5L, NCLN, NCS1, NCSTN, NDN, NDST2, NDUFA12, NDUFA13, NDUFS3, NDUFV3, NECAB1, NECAB3, NECAP1, NECTIN3, NECTIN4, NEFL, NEK3, NEK9, NEO1, NES, NEXN, NF2, NFAT5, NFATC1, NFATC2, NFATC2IP, NFE2L3, NFIL3, NFKBIL1, NFKBIZ, NFS1, NFXL1, NGFR, NHERF2, NHLRC4, NHS, NHSL2, NIBAN1, NIBAN2, NICN1, NIP7, NIT2, NKG7, NKX1-2, NKX2-4, NKX2-8, NKX3-2, NKX6-1, NLGN3, NLRP4, NMB, NMD3, NMI, NMNAT3, NMRAL1, NMRK2, NMT2, NOCT, NOP14, NOS1, NOS1AP, NOTCH1, NOTCH2, NOTUM, NOVA1, NOX4, NOXA1, NPC1, NPEPL1, NPLOC4, NPM1, NPNT, NPTN, NPTXR, NQO2, NR1D2, NR2C2, NR2C2AP, NR2E1, NR2F6, NRBP2, NRSN2, NRXN1, NSDHL, NSMCE2, NSRP1, NSUN2, NSUN5, NTSR1, NUB1, NUDC, NUDT14, NUDT15, NUDT21, NUDT4, NUP155, NUP42, NUP43, NUP54, NUP88, NXN, NXNL2, NXPH3, NYNRIN, OAS2, OASL, OAT, OCRL, OGA, OGDHL, OGFOD3, OGT, OIP5, OLA1, OLFML2B, OPN3, ORAI3, ORC5, ORMDL1, OSBPL11, OSBPL3, OSBPL7, OSBPL8, OSCP1, OSGEPL1, OSTF1, OSTM1, OTULINL, OVCA2, OVOL1, OVOL2, OXCT1, OXSR1, P3H4, PA2G4, PAGE4, PAH, PAIP2B, PAK5, PAM, PANK3, PAPLN, PAQR7, PARD6B, PARM1, PARN, PARP11, PARP12, PAXIP1, PBDC1, PBLD, PBX4, PBXIP1, PCDH1, PCDH10, PCDH17, PCDHA6, PCDHAC2, PCDHB14, PCDHB3, PCDHB6, PCED1A, PCF11, PCGF2, PCMT1, PCMTD2, PCNP, PCNT, PCNX1, PCNX2, PCOLCE2, PCP4L1, PCSK1N, PCSK2, PCSK5, PCTP, PDAP1, PDCD2, PDCD6, PDCD6IP, PDCL, PDE4D, PDE5A, PDE8A, PDGFRB, PDGFRL, PDHX, PDIA3, PDIA4, PDIA6, PDIK1L, PDLIM4, PDPK1, PDX1, PDXK, PEDS1, PELI2, PELP1, PER2, PER3, PET100, PEX6, PFAS, PFKFB3, PFKFB4, PFKP, PGBD1, PGBD5, PGM2L1, PHACTR4, PHAX, PHF10, PHF2, PHF23, PHKA2, PHLDA1, PHLDB1, PHPT1, PHYHIP, PHYHIPL, PI4KA, PIAS3, PICALM, PICK1, PID1, PIGX, PIK3R4, PIK3R6, PIM2, PIM3, PINX1, PIP4K2B, PIP5K1A, PIP5K1C, PISD, PITPNM1, PITX2, PKN3, PKP2, PLAA, PLAGL2, PLAUR, PLCB3, PLCD1, PLCD4, PLCG1, PLEK, PLEKHA4, PLEKHG2, PLEKHH1, PLEKHH3, PLEKHJ1, PLEKHO1, PLK2, PLPP1, PLPP2, PLPP3, PLPPR3, PLSCR1, PLXNA3, PLXNA4, PLXNC1, PM20D2, PMM2, PMPCA, PNKP, PNMA1, PNO1, PNPLA2, PNPO, PNRC1, PODXL, POGZ, POLA2, POLD3, POLD4, POLDIP2, POLDIP3, POLM, POLR1C, POLR1E, POLR1F, POLR2I, POLR3B, POLR3F, POMT2, POPDC1, POR, POSTN, POU2F1, POU2F3, POU5F1, PPA1, PPM1H, PPP1CB, PPP1R12B, PPP1R13B, PPP1R13L, PPP1R21, PPP1R26, PPP1R3D, PPP1R3E, PPP1R7, PPP2R2D, PPP2R5A, PPP2R5E, PPP4R2, PPP4R3B, PPTC7, PRC1, PRDM1, PRDM10, PRDM6, PRDM8, PRDX1, PRDX5, PRDX6, PREX2, PRICKLE4, PRIMPOL, PRKAB2, PRKACA, PRKAG1, PRKAG2, PRKCB, PRKCH, PRMT2IP, PRMT7, PROSER3, PRR14, PRR22, PRR3, PRRG2, PRRG4, PRRX1, PSD, PSMB9, PSMC3, PSMC3IP, PSMD13, PSMD4, PSMD5, PSMD8, PSME1, PSMG1, PTMS, PTN, PTOV1, PTPA, PTPN12, PTPN14, PTPN18, PTPN4, PTPRK, PTPRZ1, PTRH2, PUF60, PURG, PUS1, PUS7, PXMP4, PYGB, PYGO2, QKI, QPCT, QSOX1, QTMAN, R3HDM2, R3HDM4, RAB11FIP2, RAB11FIP5, RAB14, RAB1B, RAB20, RAB29, RAB32, RAB3B, RAB8A, RAB8B, RABEP1, RABEP2, RABL6, RAD1, RAD51C, RAE1, RAMP1, RANBP2, RAPGEF4, RAPH1, RARG, RARRES1, RASAL2, RASAL3, RASD2, RASGRF1, RASL11A, RASSF7, RAVER1, RBBP4, RBFA, RBM24, RBM43, RBM45, RBMS1, RBP5, RCL1, RCN1, RCN3, RCOR1, RCOR2, RCSD1, RDH10, RDH13, RDH14, RECQL, REEP6, RELN, REST, REV1, REXO4, RFC3, RFK, RFX2, RGCC, RGS10, RGS12, RGS14, RGS16, RGS9BP, RHBDD3, RHOH, RILPL1, RIMBP2, RIMS4, RIN1, RINT1, RIPK1, RLIG1, RLIM, RMDN3, RMI1, RMND5A, RNASE1, RND1, RNF114, RNF121, RNF144A, RNF149, RNF157, RNF166, RNF167, RNF180, RNF2, RNF214, RNF26, RNF4, RNF40, RNF5, RNH1, RNPC3, ROM1, ROR1, RPA1, RPAP2, RPGR, RPL22L1, RPL23, RPL23A, RPP25, RPP38, RPRD1B, RPS11, RPTOR, RPUSD1, RRAD, RRAGA, RRAGC, RRBP1, RRP9, RSF1, RSRC1, RSU1, RTCB, RTKN, RTN2, RTN3, RTN4RL1, RUNX2, RUVBL1, RYK, S100A10, S100A16, S100A4, S100A5, S100B, S100PBP, S1PR1, SACK1F, SAFB, SAMD10, SAMTOR, SAP30, SAR1B, SARM1, SART1, SASH1, SATB2, SAYSD1, SBF2, SBSPON, SCAF1, SCAMP4, SCAND3, SCFD1, SCG3, SCIN, SCLY, SCMH1, SCML2, SCN3B, SCN5A, SCNM1, SCNN1G, SCP2, SCRN1, SCYL1, SDC1, SDHAF3, SEC14L4, SEC16A, SEC24D, SEMA3E, SEMA4F, SENP2, SENP6, SENP8, SERGEF, SERINC5, SERP2, SERPINB3, SERPINB7, SERPINB8, SERPINE1, SERTAD3, SESTD1, SETD7, SETD9, SF1, SF3B1, SFPQ, SFRP1, SFRP2, SFSWAP, SGPP1, SGTA, SH2D4A, SH3BGR, SH3BP5, SH3BP5L, SH3GL2, SH3GL3, SH3RF3, SH3YL1, SHARPIN, SHC3, SHCBP1, SHFL, SHISA3, SHISA6, SHISA9, SHPRH, SHTN1, SIGIRR, SIGLEC15, SIMC1, SIPA1L3, SIRT6, SIX1, SIX6, SLAIN2, SLAMF6, SLC12A2, SLC15A3, SLC16A14, SLC16A6, SLC17A5, SLC19A2, SLC22A3, SLC22A4, SLC24A3, SLC25A10, SLC25A17, SLC25A18, SLC25A32, SLC25A37, SLC25A42, SLC25A6, SLC26A2, SLC27A1, SLC27A6, SLC29A4, SLC2A10, SLC33A1, SLC35A2, SLC35A4, SLC35D3, SLC35E4, SLC35F3, SLC40A1, SLC43A1, SLC46A1, SLC48A1, SLC4A1AP, SLC5A6, SLC66A1, SLC6A16, SLC71A1, SLC71A2, SLC9A1, SLC9A2, SLC9B1, SLIT1, SLN, SLTM, SMAD7, SMAGP, SMARCA1, SMARCD3, SMDT1, SMG1, SMG7, SMIM12, SMURF1, SMURF2, SNAP47, SNAPC4, SND1, SNF8, SNRK, SNRNP25, SNRNP27, SNRPB2, SNRPD3, SNRPN, SNUPN, SNX17, SNX18, SNX5, SOCS3, SOD2, SORBS1, SORD, SOS1, SOS2, SOX10, SOX17, SOX18, SOX2, SOX21, SOX7, SOX8, SP110, SP5, SP6, SP9, SPACDR, SPAG9, SPATA12, SPATA2L, SPATA6, SPATA7, SPEN, SPICE1, SPIDR, SPIN3, SPIRE1, SPN, SPOCD1, SPON1, SPON2, SPP1, SPPL2A, SPPL2B, SPPL3, SPR, SPRY1, SPRYD7, SPTBN2, SPTSSB, SPTY2D1, SRC, SRCIN1, SREBF2, SRFBP1, SRGAP3, SRM, SRP14, SRP68, SRPK1, SRPRB, SRSF1, SRSF2, SRSF6, SSTR1, SSTR5, ST13, ST6GALNAC4, ST8SIA2, ST8SIA3, ST8SIA4, ST8SIA5, STAG3, STAM, STARD10, STEAP2, STIMATE-MUSTN1, STK11, STK3, STK35, STK38, STK38L, STK40, STMN1, STOML1, STUM, STX18, STX1B, STX8, STXBP1, STXBP5, STYK1, SUCLA2, SUCLG1, SUDS3, SUFU, SULT2B1, SUPT16H, SUPT4H1, SUPV3L1, SUSD1, SUSD2, SUZ12, SVIL, SWT1, SYAP1, SYBU, SYCP2, SYNC, SYNCRIP, SYNGR4, SYPL2, SYT10, SYT17, SYTL2, SYVN1, SZRD1, TACSTD2, TADA2B, TAF10, TAF3, TAGAP, TARBP2, TAX1BP3, TBC1D1, TBC1D10A, TBC1D13, TBC1D2, TBC1D24, TBC1D8B, TBC1D9, TBK1, TBL3, TBX1, TBX18, TBX2, TBX5, TCEA2, TCEA3, TCEAL9, TCF15, TCF7L2, TCIRG1, TCN2, TCOF1, TCTA, TDP2, TDRD7, TEAD1, TENT5C, TES, TESC, TESMIN, TEX261, TFAP2C, TFAP4, TGFB1, TGFB3, TGFBRAP1, TGIF1, TGM2, TGOLN2, THAP11, THAP2, THAP4, THAP5, THBD, THBS2, THBS4, THOP1, THYN1, TIGD1, TIGD6, TIGD7, TIMM17B, TIPE2, TJP2, TKFC, TKT, TLCD2, TLCD5, TLE1, TM7SF3, TM9SF3, TMCC3, TMEM107, TMEM11, TMEM120B, TMEM123, TMEM132E, TMEM138, TMEM143, TMEM14A, TMEM154, TMEM165, TMEM177, TMEM221, TMEM248, TMEM260, TMEM263, TMEM35A, TMEM41B, TMEM44, TMEM51, TMEM63B, TMEM70, TMEM86A, TMEM87B, TMEM97, TMPO, TMX1, TNFAIP1, TNFAIP2, TNFAIP3, TNFRSF12A, TNFRSF25, TNFSF4, TNIK, TNIP2, TNKS2, TNNC2, TNPO2, TNPO3, TOLLIP, TOMM20, TOP1, TP53BP2, TP53I3, TP63, TP73, TPBG, TPD52L1, TPM4, TPRG1L, TPRN, TRA2B, TRADD, TRAF1, TRAF3IP3, TRAP1, TRAPPC12, TRAPPC2B, TRAPPC2L, TREM1, TRIB3, TRIM16, TRIM24, TRIM3, TRIM33, TRIM44, TRIM52, TRIM56, TRIM62, TRIM71, TRIM8, TRIML2, TRIP13, TRIP4, TRMO, TRMT1, TRMT10A, TRMT10C, TRMT11, TRMT2B, TRMT6, TRO, TRPC1, TRPM4, TSC22D1, TSC22D2, TSC22D3, TSFM, TSHZ1, TSLIG2, TSN, TSNAX, TSPAN13, TSPAN14, TSPAN6, TSPYL5, TSR1, TSSC4, TTC27, TTC33, TTC4, TTC7B, TTC9C, TTI2, TUBA1C, TUBB2A, TUBGCP4, TUFM, TUFT1, TWIST2, TXLNA, TXLNG, TXN, TXNDC11, TXNDC16, TXNDC9, TXNL4A, TXNL4B, TYRP1, TYW1, UBA1, UBA5, UBA7, UBE2D2, UBE2D4, UBE2G1, UBE2M, UBE2QL1, UBE2Z, UBE3D, UBFD1, UBL4A, UBQLN2, UBR1, UBXN7, UCK2, UCKL1, UFSP2, UGT3A1, UGT3A2, UHRF2, ULK1, UMAD1, UMPS, UNC13B, UNC13D, UNC93B1, UNG, UNK, UPF1, UPF2, UPP1, UQCRC1, UQCRFS1, URM1, UROS, USP14, USP22, USP25, USP27X, USP28, USP7, UTP20, UVSSA, VAC14, VAMP5, VASN, VASP, VCAM1, VGF, VHL, VMP1, VPS26A, VPS33A, VPS37C, VWCE, VWDE, VXN, WAC, WAPL, WDR11, WDR19, WDR31, WDR47, WDR5, WDR53, WDR76, WDR82, WDR89, WDSUB1, WEE1, WNK1, WNT2B, WNT5B, WRNIP1, WWC1, WWC3, XAF1, XIAP, XKR8, XPNPEP1, XRCC3, XRRA1, XYLT1, YARS1, YBEY, YBX1, YBX3, YEATS4, YIPF1, YIPF6, YME1L1, YTHDC1, YTHDC2, YWHAE, ZBTB10, ZBTB11, ZBTB18, ZBTB22, ZBTB33, ZBTB47, ZBTB9, ZC3HAV1, ZC3HC1, ZCCHC10, ZCCHC24, ZDHHC14, ZDHHC16, ZDHHC2, ZDHHC23, ZDHHC24, ZFAT, ZFP1, ZFP28, ZFP69, ZFP90, ZFPL1, ZFPM1, ZFYVE1, ZFYVE27, ZFYVE28, ZGPAT, ZHX2, ZHX3, ZIC1, ZIC2, ZIC3, ZKSCAN7, ZMAT2, ZMYM1, ZMYM5, ZMYND10, ZMYND19, ZNF10, ZNF114, ZNF117, ZNF12, ZNF132, ZNF155, ZNF160, ZNF180, ZNF211, ZNF213, ZNF224, ZNF227, ZNF232, ZNF256, ZNF26, ZNF264, ZNF276, ZNF281, ZNF287, ZNF3, ZNF318, ZNF324, ZNF324B, ZNF334, ZNF354A, ZNF354B, ZNF354C, ZNF365, ZNF367, ZNF384, ZNF398, ZNF416, ZNF419, ZNF425, ZNF428, ZNF432, ZNF441, ZNF444, ZNF467, ZNF48, ZNF503, ZNF511, ZNF512, ZNF528, ZNF543, ZNF546, ZNF548, ZNF551, ZNF554, ZNF560, ZNF563, ZNF564, ZNF566, ZNF572, ZNF584, ZNF592, ZNF593, ZNF605, ZNF606, ZNF607, ZNF616, ZNF618, ZNF622, ZNF624, ZNF628, ZNF629, ZNF664, ZNF665, ZNF667, ZNF670, ZNF672, ZNF680, ZNF688, ZNF689, ZNF697, ZNF707, ZNF709, ZNF75D, ZNF764, ZNF771, ZNF785, ZNF789, ZNF79, ZNF799, ZNF835, ZNF85, ZNF862, ZNF865, ZNF878, ZNF879, ZNF891, ZNHIT6, ZNRD2, ZPR1, ZRANB1, ZSCAN21, ZSCAN30, ZSCAN9, ZSWIM3, ZSWIM8, ZW10, ZYG11B, ZZEF1
Column: 41467_2022_35595_MOESM9_ESM.xlsx-RiboSET_ext_HPA-gene
Caption: for genes in RiboSET or PhyloSET (and RiboSET_ext) in comparison to UntranslSET (Supplementary Data **6**)  Supplementary Data 6

Paper: PMC9789052 (part 2 of 3)
